Source: Rummagene, which extracts columns of genes from supplementary tables. Genes are given as human symbols even where the study used another organism, and not in the table's order.

Genes (18): ACVR2B, ASPM, ATP6V0E1, C3orf18, FPR1, GLT8D2, INSL4, NAIP, NCOA4, NIPAL3, PNOC, QTRT2, RANBP6, SEMA4F, SIAH1, SOD1, SPTAN1, ZXDC
Column: v1.xml-TABLE_I-Official_Gene_Symbol

Genes (10): ASPM, GLT8D2, INSL4, NAIP, NCOA4, NIPAL3, QTRT2, SIAH1, SPTAN1, ZXDC
Column: v1.xml-TABLE_III-Official_Gene_Symbol

Genes (5): ACVR2B, C3orf18, FPR1, PNOC, SOD1
Column: v1.xml-TABLE_IV-Official_Gene_Symbol

Paper: PMC7731978
